Paper: PMC6341114
Source: Rummagene, which extracts columns of genes from supplementary tables. Genes are given as human symbols even where the study used another organism, and not in the table's order.

Column: 41398_2018_359_MOESM2_ESM.docx-0-Supplementary_Table_S2_Antibodies_Used_for_Western_Blot_Analysis
Caption: pH 6.8 and heated at 70 °C for 10 min. Samples were loaded on 4–1**2**  Supplementary Table S2
Genes (8): EPHA1, GPAA1, GPC1, MDGA2, NCAM1, PGAP1, PRAF2, VCP
